Paper: PMC5008832
Source: Rummagene, which extracts columns of genes from supplementary tables. Genes are given as human symbols even where the study used another organism, and not in the table's order.

Column: pone.0161967.s012.xlsx-S4_Table-Unnamed_1
Caption: Barcode genes exclusively associated with P-BE.(XLSX)  Click here for additional data file
Genes (130): ACTN1, AHNAK2, AMOTL2, AOPEP, AQP3, ARF3, ARHGEF18, BAG3, BEX3, BHLHE40, C1S, CARD10, CARS1, CAV2, CCN1, CD47, CEBPB, CEBPD, CIRBP, CNN3, COL15A1, COL1A1, COL4A1, COPS6, CRCT1, CRNN, CRYAB, CRYBG2, CSRP2, CTSB, DCTN2, DENND2B, DKK3, DRG1, DUSP1, DYNC1H1, DYNLRB1, EMP1, EPHA2, ETS2, FKBP9, FOS, GOT2, GPNMB, GPX1, HDDC2, HDGF, HNRNPD, HOPX, HSPA1A, HSPA2, HSPB8, IER3, IFITM2, JAK1, JUN, JUNB, KANK1, KAZN, KLK10, KRT14, KRT15, KRT16, KRT17, KRT5, KRT6A, KRT6B, LAMC1, LDHB, LEPROTL1, MAFF, MAL, MAP2K3, MCL1, MINK1, NAP1L1, NDUFA3, NDUFS8, OSBPL10, PEA15, PHLDA1, PI3, PLAT, PLPP3, PLSCR3, POLR2J, PPL, PPP4R1, PSMB5, PTK2, RBPMS, RHCG, RNPS1, RRAGA, S100A2, S100A7, S100A9, SCEL, SERPINB3, SF1, SLC24A3, SLC38A2, SLC7A1, SNRPD1, SPARC, SPINK5, SPRR1A, SPRR1B, SPSB3, STAT3, STOM, SVIL, TAGLN2, TMEM176B, TMEM45A, TNS1, TPP1, TRIB1, TRIM16, TRMT112, TSC22D3, TUBB6, TUG1, VCL, VWF, WEE1, WWTR1, YAP1, YBX3, YPEL5

Column: pone.0161967.s012.xlsx-S4_Table-Unnamed_3
Caption: Barcode genes exclusively associated with P-BE.(XLSX)  Click here for additional data file
Genes (129): ACTN1, AHNAK2, AMOTL2, AOPEP, AQP3, ARF3, ARHGEF18, BAG3, BEX3, BHLHE40, C1S, CARD10, CARS1, CAV2, CCN1, CD47, CEBPB, CEBPD, CIRBP, CNN3, COL15A1, COL1A1, COL4A1, COPS6, CRCT1, CRNN, CRYAB, CRYBG2, CSRP2, CTSB, DCTN2, DENND2B, DKK3, DRG1, DUSP1, DYNC1H1, DYNLRB1, EMP1, EPHA2, ETS2, FKBP9, FOS, GOT2, GPNMB, GPX1, HDDC2, HDGF, HNRNPD, HOPX, HSPA1B, HSPA2, HSPB8, IER3, IFITM2, JAK1, JUN, JUNB, KANK1, KAZN, KLK10, KRT14, KRT15, KRT16, KRT17, KRT5, KRT6A, KRT6B, LAMC1, LDHB, LEPROTL1, MAFF, MAL, MAP2K3, MCL1, MINK1, NAP1L1, NDUFA3, NDUFS8, OSBPL10, PEA15, PHLDA1, PI3, PLAT, PLPP3, PLSCR3, POLR2J, PPL, PPP4R1, PSMB5, PTK2, RBPMS, RHCG, RNPS1, RRAGA, S100A2, S100A7, S100A9, SCEL, SERPINB3, SF1, SLC24A3, SLC38A2, SLC7A1, SNRPD1, SPARC, SPINK5, SPRR1A, SPRR1B, SPSB3, STAT3, STOM, SVIL, TAGLN2, TMEM176B, TMEM45A, TNS1, TPP1, TRIB1, TRIM16, TRMT112, TSC22D3, TUBB6, VCL, VWF, WEE1, WWTR1, YAP1, YBX3, YPEL5

Column: pone.0161967.s011.xlsx-S3_Table-Unnamed_1
Caption: Differentially expression analysis filtered genes (Lods > 5).(XLSX)  Click here for additional data file
Genes (782): ACADL, ACKR1, ACKR3, ACTL7A, ACTN1, ACTR2, ADAM19, ADAM22, ADAMTS1, ADAMTS12, ADAMTS5, ADAT1, ADCY3, ADD1, ADD3, ADGRF5, ADRA1A, AEBP1, AFTPH, AGO2, AGTR2, AGXT, AHI1, AK2, AKAP10, AKAP12, AKAP9, AKR1B10, ALDH1L1, ALDOB, ALOX5, ALX4, AMIGO2, ANGPTL2, ANKFY1, ANKS1A, ANXA6, AOC3, AP4E1, APAF1, APC, APOBEC3F, APOE, APOLD1, AREG, ARHGDIB, ASAP1, ASF1A, ASPH, ASXL1, ATAD2, ATF3, ATF6B, ATP2A2, ATP2B3, ATP2B4, ATP5MC2, ATP6V0E1, ATRNL1, AVEN, AXL, B3GALT5, BACE1, BASP1, BBS4, BCAN, BCL2L14, BCL3, BGN, BMP4, BMP7, BORA, BPGM, BPHL, BRCA1, BRCC3, BRWD1, C1R, C1S, C2, C3, C7, CABIN1, CACNG4, CALD1, CALHM2, CAPN9, CARS1, CASP3, CASP8, CAV1, CAVIN1, CBFA2T2, CBR4, CBX4, CCDC69, CCDC86, CCN1, CCN2, CD164, CD248, CD44, CD81, CD93, CDC25A, CDC42EP2, CDC42SE1, CDH5, CDIPT, CDK2, CDK3, CDKN1C, CDS2, CEACAM3, CEBPB, CEBPD, CELF2, CELSR1, CEP43, CFAP46, CFD, CFH, CH25H, CHERP, CHRM4, CHRNA3, CHST15, CHSY1, CIRBP, CLDN5, CLDN6, CLINT1, CLOCK, CLU, CNTRL, COL14A1, COL15A1, COL16A1, COL18A1, COL4A1, COL4A3, COL5A2, COL6A2, COL8A2, COMMD8, COPB1, COPS6, COPS8, CPD, CPM, CREM, CRISPLD2, CSGALNACT1, CSH2, CSNK1E, CSNK2A1, CTAG2, CTPS1, CTSB, CTSK, CTSL, CUBN, CX3CL1, CXADR, CXCL12, CXXC4, CYB561, CYB5R3, CYLC2, CYP1A2, CYP2A6, CYRIB, DBN1, DBT, DCAF1, DCLRE1A, DCN, DDIT4, DDX19A, DDX24, DDX28, DDX47, DEDD, DENND5A, DIMT1, DIRAS2, DKK3, DLC1, DLG2, DLG3, DLX2, DLX4, DNAJC10, DNAJC22, DPYSL3, DRD2, DSPP, DSTYK, DUSP1, DUSP2, DUSP21, DVL1, DVL3, DYSF, E2F6, EDAR, EEF1E1, EFEMP1, EFHC2, EFS, EGR1, EGR3, EGR4, EHD1, EHD2, EHD4, EIF1, EIF2B4, EIF3D, ELK1, ELMO1, ELOVL5, EMD, EML1, EMP3, ENG, ENPP4, EPHA3, EPPK1, ERCC1, ERG, ERN1, ESYT1, EVA1B, EVI5, EWSR1, EXOSC4, FAM107A, FAM149B1, FAM174B, FAM186A, FAM89B, FBLN1, FBLN2, FBXL7, FCGBP, FETUB, FGF5, FGFR1, FLNA, FLT1, FN1, FOSB, FOSL1, FOXA1, FPGT, FSD1, FSTL1, FTO, FTSJ3, FUT7, FXYD6, GAB2, GAD2, GADD45B, GALNT7, GALNT8, GART, GAS2L1, GDNF, GEM, GFPT1, GFPT2, GIMAP4, GIMAP5, GJA4, GLIPR1, GNA12, GNAI2, GNAL, GNAQ, GNAS, GNG11, GNL1, GNPDA1, GPHN, GPN1, GPR15, GPR27, GPR50, GPR6, GRAMD4, GREM1, GRIA3, GRIN1, GRIN2B, GSPT1, GSTCD, GTF3C2, GTPBP4, GYPB, H3C6, H4C7, HABP4, HBEGF, HCLS1, HCN4, HDGFL3, HEG1, HFE, HGF, HIC2, HIKESHI, HIPK2, HIVEP2, HLX, HMCES, HMGB1, HNF4A, HNRNPD, HNRNPDL, HNRNPUL2, HOMER1, HOXA11, HOXB7, HPX, HTRA1, HUS1, ICE2, ICOSLG, IDI1, IER3, IFIT2, IFITM1, IFITM3, IFT70A, IFT74, IGFBP5, IGFBP7, IKZF1, IL17A, IL1B, IL5RA, INCENP, INHBA, IPO9, IRS1, ISG20L2, ITGB3, ITIH5, ITPKB, IZUMO4, JAM3, JCAD, JMJD6, JUN, KAT6B, KATNB1, KCNG2, KCNK13, KDM6A, KIAA0319, KIAA0930, KIF18A, KIR2DL3, KIR2DL4, KLC1, KLF11, KLHL21, KLRG1, KMT2A, KRR1, LAMA4, LAMB2, LAMC1, LANCL1, LARP1, LBH, LCK, LDAH, LDB2, LGALS1, LHFPL6, LHX2, LIAS, LIMS1, LIMS2, LMCD1, LMNA, LPA, LTBP1, LTBP2, LTBR, MACF1, MAGEH1, MANEA, MAP2K3, MAP3K13, MAP4, MAP4K4, MAPK1IP1L, MAU2, MB, MBNL2, MBTPS2, MCAM, MED27, MED8, MEOX1, MET, METTL1, METTL13, MGP, MIIP, MINDY3, MLH3, MLLT3, MMP1, MMP2, MMRN2, MNT, MON2, MPHOSPH9, MRC2, MRGBP, MRM2, MRM3, MRPL9, MRPS18B, MSN, MTERF1, MTNR1B, MTRF1, MTUS1, MTX1, MXRA7, MYH10, MYLK, MYO5C, NCBP1, NDN, NEK1, NENF, NEU3, NF2, NFIL3, NFRKB, NFYA, NHERF4, NIBAN1, NIT1, NNMT, NOL6, NOL9, NOP2, NOTCH3, NPHP1, NR4A1, NR4A2, NR4A3, NSFL1C, NUCLEOLIN, NUDT3, NUP50, NUP98, NXT1, OLFML2A, OR2F1, OR7E24, ORC3, OSGIN2, OSR2, OTULINL, OVGP1, P2RY4, PAFAH2, PALM, PANX1, PARP4, PAX3, PCDHB8, PCDHGA3, PCGF1, PDE2A, PDE8A, PDGFRB, PDHA2, PDLIM3, PDZRN3, PEA15, PECAM1, PECR, PELP1, PER1, PFKM, PHC3, PIBF1, PIGC, PITPNC1, PKIG, PLAU, PLAUR, PLCE1, PLEKHA1, PLEKHG3, PLEKHM1, PLK3, PLPP3, PLSCR3, PLXNA1, PLXND1, PMCH, POFUT1, POGK, POLG2, POLR3D, POMP, PPARA, PPARD, PPM1F, PPP3CC, PPP6C, PPRC1, PRCP, PRKACA, PRKACB, PRLH, PROCR, PRPF4, PRPF40A, PSD4, PSG1, PSG4, PSG7, PSG9, PTEN, PTGDS, PTGER3, PTGER4, PTGES, PTGS1, PTPN1, PTPRN2, PUS1, PYGO1, QKI, QRICH1, R3HCC1L, RAB11B, RAB26, RAB27B, RAB2A, RAB31, RAB3GAP2, RABGEF1, RAD50, RADX, RANBP1, RAPGEF2, RARRES2, RBBP4, RBFA, RBM15B, RBM25, RBM38, RBM47, RBPMS, RCN3, RECQL5, RELA, REST, RFTN1, RGCC, RGS1, RHCE, RHOQ, RIMS2, RIPOR1, RLN1, RNF41, ROCK2, ROR1, RORC, RPL18, RPS14, RRP1B, RSPH6A, RSRP1, RSU1, RTF2, S1PR1, SAFB, SAMD4A, SCAF4, SCG3, SCHIP1, SCML2, SCN8A, SCP2, SCT, SEC14L1, SERPINB9, SERPINE1, SERPINE2, SERPINF1, SERPING1, SERTAD3, SH3BP5, SH3GL3, SIK3, SKAP2, SLC15A1, SLC19A1, SLC23A2, SLC24A1, SLC25A12, SLC25A17, SLC2A3, SLC3A1, SLC3A2, SLC6A12, SLC6A2, SLC6A5, SLC7A4, SMARCD3, SNCA, SNU13, SOCS3, SOS1, SOS2, SOX12, SPARC, SPAST, SPON2, SPPL2B, SRF, SRGN, SRPX, SRSF1, SSBP3, SSH1, STAT3, STC1, STEEP1, STIP1, STK10, STXBP1, SULF1, SULT1B1, SUN2, SVIL, SYDE1, SYNJ1, SYNPO, SYTL2, TAF1, TAF7L, TAL1, TAT, TCAF1, TCEAL4, TCF4, TDP2, TDRD3, TEAD3, TEK, TERF2IP, TEX13B, TEX28, TFEB, TGDS, TGFB1I1, TGM2, THAP11, THBD, THBS1, THOC2, TIA1, TIE1, TIMP3, TINF2, TMBIM6, TMEM158, TMEM168, TMEM204, TMEM53, TMPO, TMPRSS6, TNC, TNFAIP1, TNFAIP3, TNFRSF12A, TNFSF18, TNRC6B, TNS1, TNXB, TOX3, TOX4, TP53I11, TPD52, TPM2, TPPP3, TPST1, TPST2, TRAPPC9, TRDMT1, TRIB1, TRIM23, TRIM3, TRIM38, TRIM8, TRIO, TRMT112, TRPM1, TSC22D3, TSGA10, TSPAN9, TSR1, TTC23, TTC28, TTC3, TUB, TUBA1A, TULP3, TWIST1, TXK, UBAP2, UBE2D2, UPF2, URI1, UROD, USP11, USP2, USP33, USP4, UTF1, VCAN, VCL, VPS35L, VPS72, VWA7, VWF, WDR43, WDR48, WEE1, WLS, WT1, WWC3, WWTR1, XPO6, XPO7, XRCC6, YARS2, ZBED8, ZBTB18, ZBTB7A, ZCCHC24, ZCCHC4, ZFTA, ZIC4, ZKSCAN1, ZNF16, ZNF195, ZNF235, ZNF236, ZNF248, ZNF273, ZNF334, ZNF33B, ZNF407, ZNF410, ZNF43, ZNF518A, ZNF589, ZNF606, ZNF613, ZNF652, ZNF675, ZNF75D, ZPR1, ZSCAN16, ZSCAN32
